Paper: PMC11310266
Gene lists read by software from the paper's tables and supplementary files (Rummagene). Names were converted to human gene symbols, whatever the organism studied; row order is not kept.

Column: CTM2-14-e1804-s001.docx-0-Human_genes
Genes (12): ALDH1A1, CD44, CDH2, GAPDH, JUN, PROM1, SNAI1, SNAI2, TWIST1, VANGL1, ZEB1, ZEB2
